Paper: PMC5056702
Source: Rummagene, which extracts columns of genes from supplementary tables. Genes are given as human symbols even where the study used another organism, and not in the table's order.

Column: pone.0164503.s006.docx-0-BP_Net_code
Caption: types activity (RA), across-type bridging for organizations (TsoA1), within-type bridging for organizations (TsoA2) [40,41]. **S2 Table**  Interpretation of ERGM configurations.(DOCX)  Click here for additional data file
Genes (6): C4A, EPCAM, SP2, SP3, STAG2, STAG3
